Paper: PMC10921762
Source: Rummagene, which extracts columns of genes from supplementary tables. Genes are given as human symbols even where the study used another organism, and not in the table's order.

Column: 12896_2024_Article_837.nxml-Table_1-Polyphyllin_B
Genes (5): TP53 STAT3 ESR1 ALB EGFR
